Gene lists read by software from the paper's tables and supplementary files (Rummagene). Names were converted to human gene symbols, whatever the organism studied; row order is not kept.

Genes (12): CA4 CA9 CA8 CA2 CA13 CA12 CA11 CA3 CA1 CA5B CA6 CA14
Column: emm201760x1.docx-1-ref_gene_id
Caption: Click here for additional data file

Paper: PMC5454449
